Gene lists read by software from the paper's tables and supplementary files (Rummagene). Names were converted to human gene symbols, whatever the organism studied; row order is not kept.

Genes (221): NCKAP1, PEX14, SPNS1, GRID1, TUSC1, BAK1, ATG9B, ATG10, SIRT1, NRG1, CXCR4, ATG4D, VAMP7, RPTOR, HDAC1, RAB24, ITGB4, ATG13, CCL2, LAMP1, ATF6, CANX, MAPK8, GAPDH, VEGFA, MAPK8IP1, SUPT20H, ATG4A, ATG4C, CFLAR, MTMR14, EIF4EBP1, SIRT2, ARSA, PEX3, ITGA6, DAPK1, PRKN, EIF2AK3, CX3CL1, CAPN1, PTEN, FADD, ERO1A, CD46, HSP90AB1, HGS, CAPN10, SPHK1, IL24, NKX2-3, CASP3, SESN2, RB1CC1, WDFY3, NRG2, KIF5B, NLRC4, ATG7, FOXO3, PINK1, GABARAPL1, RAB33B, ERN1, MTOR, RAB11A, ATG2A, PIK3C3, CDKN2A, IKBKE, EIF2S1, DDIT3, EDEM1, PTK6, MAPK1, FKBP1B, WDR45, CALCOCO2, IKBKB, CTSL, FOS, ATG5, CHMP4B, WIPI1, PIK3R4, RAB1A, FKBP1A, BECN1, ATG9A, RAC1, RAB7A, BAG1, HDAC6, VMP1, STK11, MAPK9, PRKCQ, RGS19, BAG3, BNIP3, HSPA5, MAPK3, TP63, PPP1R15A, HSPA8, DAPK2, EIF4G1, CDKN1A, RAB5A, WIPI2, TP53INP2, TMEM74, WDR45B, NFKB1, NRG3, DRAM1, RHEB, PRKAB1, DNAJB9, EEF2K, P4HB, ATG14, USP10, DIRAS3, NAMPT, BAX, VAMP3, ATG16L2, KLHL24, ATIC, IFNG, BCL2L1, APOL1, EEF2, EIF2AK2, SAR1A, RAF1, HSPB8, BNIP3L, TNFSF10, GAA, MAP2K7, ZFYVE1, ULK1, AMBRA1, ATG3, SQSTM1, CASP1, GABARAP, PRKAR1A, CCR2, ARNT, FOXO1, CAPN2, FAS, CHMP2B, TM9SF1, CLN3, ITPR1, MYC, NBR1, ERBB2, NAF1, GNAI3, ATG101, RPS6KB1, ARSB, ITGB1, ATF4, PEA15, DLC1, SH3GLB1, BNIP1, ST13, ULK2, ATG16L1, ATG4B, TSC2, GABARAPL2, NFE2L2, CDKN1B, MBTPS2, TBK1, TP53, BIRC6, RACK1, GRID2, RB1, PARP1, RELA, CASP4, TP73, IRGM, MAP1LC3C, BIRC5, RUBCN, ITGA3, HIF1A, BCL2, NPC1, CTSB, TSC1, LAMP2, PRKCD, CAMKK2, MLST8, EGFR, DNAJB1, CAPNS1, ULK3, PELP1, ATG2B, MAP1LC3A, UVRAG, SERPINA1, CTSD, CASP8, ATG12, GOPC, BID, MAP1LC3B
Column: 1471682.f1.docx-0-Symbol
Caption: Supplementary Table 1: autophagy-related genes (ARGs) investigated in the present study  Click here for additional data file

Genes (33): CDKN1A, CFLAR, MAPK1, CAPNS1, PARP1, PTK6, FAS, CTSB, ATF4, HSPA5, HDAC1, CTSD, EIF2AK3, ITGA3, BCL2L1, TP73, TP63, FOXO1, BCL2, CX3CL1, SQSTM1, ERBB2, NFE2L2, EGFR, ATG4B, HSPB8, MLST8, BAG3, EIF2S1, BAX, PEA15, CDKN2A, BIRC5
Column: OMCL2018-1471682.nxml--Symbol
Caption: the term “melanoma” and the second list containing the 42 ARG gene list of **Table 1**  ROC analysis of ARGs, according to the GDS1375 dataset from GEO database. Only genes showing AUC ≥ 0.85 are reported; genes highlighted in white font on black background have still unknown relationships with melanoma diagnosis or prognosis. CTSB shows the highest fold increase (10-fold increase in melanoma vs nevi); WIPI1 shows the second highest fold increase (8.1-fold increase). EGFR shows the highest fold decrease (−10.7 fold), PTK6 the second highest fold decrease (−8.8 fold)ATF4ATG4BATG9ABAG1BAG3BAXBCL2BCL2L1BIRC5CAPN2CAPNS1CDKN1ACDKN2ACFLARCHMP2BCTSBCTSDCX3CL1EGFREIF2AK3EIF2S1ERBB2FASFOXO1GNAI3HDAC1HSPA5HSPB8ITGA3ITGB4KIAA0226MAPK1MLST8NFE2L2PARP1PEA15PEX3PTK6SQSTM1TP63TP73WIPI1

Paper: PMC6304818
